Paper: PMC12802918
Gene lists read by software from the paper's tables and supplementary files (Rummagene). Names were converted to human gene symbols, whatever the organism studied; row order is not kept.

Column: dxaf046_suppl_supplementary_tables_s1_figures_s1-s5.pdf-1-Unnamed_1
Genes (30): CD163L1, CHST13, PDK4, CA12, ITGB8, CCL3, ADORA3, IL1A, IL1B, IL2RA, TNF, ACOD1, G0S2, TREM2, TNIP3, LRP1, RNASE6, TGFBI, INHBA, TFPI2, CCL20, TNFAIP6, CCL4, IL6, CXCL8, MS4A4A, PLBD1, PTGS2, WNT5A, PTX3
